Paper: PMC8088663
Gene lists read by software from the paper's tables and supplementary files (Rummagene). Names were converted to human gene symbols, whatever the organism studied; row order is not kept.

Column: 12917_2021_Article_2883.nxml--Pathway
Caption: based on their involvement in response to infection (IDO1), hypoxia (HIF-1α, VEGF α, LDHA, NOS**2**)  Porcine specific primer sequences used to assess fetal apoptosis and hypoxiaApoptosisCASP7CASP8CASP9RIPK1RIPK3InfectionHypoxiaVEGFαNOX1NOS2LDHA
Genes (8): RIPK3, LDHA, CASP9, CASP7, RIPK1, CASP8, NOS2, NOX1
